Gene lists read by software from the paper's tables and supplementary files (Rummagene). Names were converted to human gene symbols, whatever the organism studied; row order is not kept.

Genes (8): CYP3A4, CYP2C9, CYP2C19, ABCB1, CYP1A2, CYP2C8, CYP3A5, VKORC1
Column: JTH-19-2957-s001.docx-3-Gene
Caption: App S1  Click here for additional data file

Paper: PMC9543705
